Gene lists read by software from the paper's tables and supplementary files (Rummagene). Names were converted to human gene symbols, whatever the organism studied; row order is not kept.

Genes (6): CCR1, CCR2, CTNNB1, GNB4, JUN, PF4
Column: mmr-19-05-3871.nxml--Hub_gene
Caption: 25 genes in the heat map (Fig. 3). Notably, CTNNB1 and JUN were upregulated (**Table III**)  Hub genes identified by Cytoscape network analysisJUNCTNNB1GNB4CCR2CCR1PF4

Paper: PMC6472133
